Paper: PMC10839001
Gene lists read by software from the paper's tables and supplementary files (Rummagene). Names were converted to human gene symbols, whatever the organism studied; row order is not kept.

Column: fvets-11-1320484.nxml-Table_3-Gene_name
Genes (46): MITF, TAF15, PFKFB3, FAR1, NASP, GSDME, UGDH, HIVEP2, PTMS, MAPRE3, TAF6, IMMP1L, EIF3M, BCKDHB, CSNK2A2, OMD, OXNAD1, BLTP2, MAF, GPN2, GLIPR1, PACRGL, MYF6, CNPY4, HSPA12B, KBTBD12, JAK1, LTA4H, TRIM33, OSBPL10, ALAD, PTPRR, ATRIP, VAMP4, LYN, ZDHHC14, KIAA0408, TESK2, LRRTM3, MRPL42, MED17, ECRG4, CC2D2A, PCSK6, TARBP1, PKDCC
